Source: Rummagene, which extracts columns of genes from supplementary tables. Genes are given as human symbols even where the study used another organism, and not in the table's order.

Genes (7): BANK1, CD79A, CD83, FCRL1, MS4A1, MZB1, OSBPL10
Column: 12864_2024_11030_MOESM1_ESM.pdf-4-A

Genes (2145): AASS, ABCA1, ABCA2, ABCC3, ABCC4, ABCF1, ABHD11, ABHD12, ABHD18, ABHD3, ABR, ABRACL, ACACB, ACADSB, ACAP1, ACAP2, ACER2, ACO2, ACP1, ACSS1, ACSS2, ACTN1, ACTN4, ACTR1B, ACTR3, ACVR1, ADA, ADAM17, ADAM19, ADAMTS1, ADAP1, ADARB1, ADCK1, ADCY6, ADCY9, ADD3, ADGRG3, ADGRV1, ADM, ADORA2A, ADPGK, AFAP1, AFF2, AGAP1, AGL, AGO4, AGPAT4, AGPAT5, AGT, AGTRAP, AHCTF1, AHCY, AHCYL2, AHNAK, AIF1L, AIMP1, AK1, AK2, AKAP11, AKAP6, AKIRIN1, AKR1B1, ALAS1, ALDH2, ALDH3B2, ALDH4A1, ALDH7A1, ALDOA, ALDOB, ALOX5, ALPK1, ALYREF, AMMECR1, ANAPC16, ANGPT1, ANGPT2, ANKRD11, ANKRD13C, ANKRD44, ANKRD54, ANKS1B, ANO8, ANTXR2, ANXA1, ANXA2, ANXA4, ANXA5, AP1M1, AP1S1, AP1S2, AP2A1, AP2S1, AP3B1, AP3D1, APEX2, APLN, APLP2, APP, APPL2, ARAP2, ARAP3, ARB2A, AREL1, ARFGAP2, ARG2, ARGLU1, ARHGAP1, ARHGAP10, ARHGAP15, ARHGAP24, ARHGAP25, ARHGAP26, ARHGAP30, ARHGAP5, ARHGAP6, ARHGDIA, ARHGDIB, ARHGEF17, ARHGEF3, ARHGEF6, ARID1A, ARID2, ARID3A, ARID4B, ARID5B, ARL15, ARL2, ARMC2, ARMC8, ARPC1A, ARPC1B, ARPC2, ARPC3, ARRDC2, ARRDC3, ARVCF, ASAP1, ASCC1, ASH1L, ASPA, ASRGL1, ASS1, ATF3, ATF4, ATF7-NPFF, ATG13, ATG14, ATG4D, ATP10A, ATP11B, ATP11C, ATP13A2, ATP2A3, ATP2B1, ATP2B4, ATP2C1, ATP5F1A, ATP5F1B, ATP5F1C, ATP5F1D, ATP5F1E, ATP5IF1, ATP5MC2, ATP5ME, ATP5MG, ATP5MJ, ATP5MK, ATP5PB, ATP5PD, ATP5PF, ATP5PO, ATP6AP2, ATP6V0B, ATP6V0D1, ATP6V0E1, ATP6V1A, ATP6V1B1, ATP6V1D, ATP6V1E1, ATP6V1F, ATP6V1G1, ATP6V1H, ATP8A1, ATP8B2, ATXN1, ATXN7, AZIN1, B2M, B3GLCT, B4GALNT1, B4GALT6, BACC1, BACH2, BAD, BAG1, BATF, BAX, BAZ1B, BAZ2B, BCAM, BCAP31, BCAR1, BCAR3, BCAS3, BCKDK, BCL11A, BCL11B, BCL2A1, BCL2L1, BCL3, BCL6, BCL9, BHLHE40, BIN2, BIRC3, BLK, BLOC1S6, BLTP1, BMP1, BMP2K, BOLA2, BRI3, BRIX1, BRK1, BTF3, BTF3L4, BTG1, BTK, BUD31, BZW1, BZW2, C19orf53, C1QC, C1orf174, C2CD3, C7, CA5B, CAB39L, CABLES2, CACNA2D2, CACNB2, CADM4, CALR, CALU, CAMKK1, CAMKMT, CANX, CAPG, CAPZA1, CAPZB, CARD11, CARD9, CASP9, CASZ1, CAT, CAVIN1, CBFB, CBL, CBLB, CBX1, CBX7, CCDC112, CCDC88C, CCM2, CCN2, CCND1, CCND2, CCNG2, CCNI, CCNL1, CCPG1, CCR9, CCT2, CCT3, CCT4, CCT5, CCT6A, CCT7, CCT8, CD164, CD247, CD276, CD2AP, CD2BP2, CD3E, CD53, CD63, CD79A, CD81, CD82, CDC27, CDC34, CDC42BPB, CDCA7, CDCA7L, CDH11, CDH23, CDIN1, CDK17, CDK18, CDK19, CDK2AP1, CDK2AP2, CDK6, CDKAL1, CDS2, CDV3, CEBPA, CEBPB, CEBPG, CELF2, CELSR3, CEP170, CEP85L, CERS1, CERT1, CFP, CGNL1, CHCHD10, CHCHD2, CHD2, CHD3, CHD6, CHD8, CHKA, CHMP1A, CHMP1B, CHMP2A, CHN1, CHP1, CHST15, CHSY3, CHURC1-FNTB, CISD2, CKAP5, CKLF-CMTM1, CLCN2, CLCN7, CLGN, CLIC1, CLIC3, CLIP2, CLNK, CLPP, CLPX, CLTA, CLTB, CLTC, CLU, CMC1, CMIP, CMKLR2, CMTM4, CMTM6, CMTM7, CNDP2, CNIH4, CNKSR3, CNOT1, CNTN4, COG7, COMMD3, COPA, COPB1, COPB2, COPE, COPS4, COPS6, COPS9, COQ4, CORO1A, CORO7, COTL1, COX14, COX17, COX4I1, COX5B, COX6C, COX7B2, COX7C, COXFA4L3, CPEB2, CPEB3, CPNE2, CPS1, CPVL, CRACD, CRACR2A, CREBRF, CREG1, CRELD2, CRHR2, CRIP1, CRKL, CRLF3, CRTC3, CS, CSDE1, CSF1R, CSF3R, CSNK2B, CSRNP1, CSRP2, CST7, CTBP1, CTCF, CTSA, CTSB, CTSC, CTSD, CTSH, CTSK, CTSL, CTSS, CTSZ, CUEDC1, CUX1, CWC15, CWF19L2, CXCR4, CXXC5, CYBA, CYBB, CYBC1, CYBRD1, CYCS, CYFIP1, CYFIP2, CYP4F22, CYSTM1, CYTIP, DAAM1, DAB2, DACH1, DAD1, DAGLB, DAPK2, DAPL1, DAPP1, DARS1, DAZAP2, DBI, DBNL, DCAF8, DCK, DCP2, DCTN3, DCUN1D3, DCUN1D4, DDIT4, DDOST, DDRGK1, DDX18, DDX21, DDX27, DDX39B, DDX3X, DDX46, DDX54, DEF6, DEF8, DEGS1, DEK, DENND1A, DENND1B, DENND2D, DENND4A, DENND4B, DENND4C, DENND5A, DENND5B, DENR, DESI2, DGAT1, DGKA, DGKH, DGKQ, DGKZ, DHX9, DIAPH1, DIAPH2, DIAPH3, DIDO1, DIP2B, DIPK2B, DIXDC1, DKC1, DLD, DLG1, DLG3, DLST, DMTN, DMXL2, DNAJB11, DNAJC13, DNAJC2, DNASE2B, DNM2, DNMT1, DNMT3A, DOCK1, DOCK10, DOCK11, DOCK2, DOCK4, DOCK8, DOK1, DOK3, DOP1B, DPM2, DPP3, DPY30, DPYD, DRAM1, DRAM2, DRAP1, DRG2, DTX2, DTX4, DUSP1, DUSP16, DUSP2, DUSP22, DUSP5, DUSP6, DVL1, DYNC1H1, DYNLL1, DYNLRB2, DYNLT3, DYRK1B, DYSF, E2F1, EBNA1BP2, ECHDC2, EEF1B2, EEF1D, EEF1G, EEF2K, EFHD2, EFL1, EFR3A, EGR1, EHBP1, EHD4, EIF1B, EIF2S1, EIF2S2, EIF2S3B, EIF3A, EIF3B, EIF3CL, EIF3D, EIF3F, EIF3G, EIF3I, EIF3K, EIF3L, EIF3M, EIF4A1, EIF4A3, EIF5A, EIF5B, EIF6, ELF4, ELK3, ELL2, ELMO1, ELOC, ELOF1, ELOVL1, ELOVL5, EMC10, EMC4, EMC7, EML3, EML4, ENO1, ENTPD1, ENY2, EOMES, EPC1, EPHX2, EPN2, EPOR, EPRS1, EPS15L1, ERBIN, ERC1, ERG, ERN1, ERP44, ESF1, ESYT1, ESYT2, ETFA, ETNK1, ETS1, ETS2, ETV4, ETV6, EVI2B, EXOC6B, EXOSC10, EXTL3, EYA4, F13A1, F2R, F8, FA2H, FABP3, FAF2, FAM107B, FAM117A, FAM131C, FAM13B, FAM162A, FAM174C, FAM32A, FAM50B, FAR1, FAR2, FARSA, FAS, FAU, FBH1, FBXL17, FBXL2, FBXL5, FBXO34, FBXO38, FBXO9, FBXW7, FCHO2, FES, FGA, FGD4, FGD6, FGL2, FHIT, FHL1, FHL3, FIS1, FKBP15, FKBP2, FKBP3, FKBP5, FLI1, FLII, FLNA, FLOT1, FLT3, FMNL3, FN1, FNDC3A, FNIP1, FOS, FOSL2, FOXJ3, FOXK1, FOXK2, FOXP4, FRAT2, FRMD4A, FRMD7, FRYL, FSCN1, FTO, FTSJ3, FUBP3, FUCA1, FURIN, FUS, FUT7, FUT8, FXYD1, G3BP2, G6PD, GAB1, GAB2, GAB3, GABARAPL1, GADD45B, GALNT1, GALNT2, GAPDHS, GAPVD1, GAR1, GARNL3, GARRE1, GATA1, GATA2, GATA3, GBE1, GCA, GCAT, GCC2, GDAP2, GFI1B, GFOD1, GINM1, GLCCI1, GLIPR1, GLIPR2, GMIP, GNAI1, GNAI3, GNAL, GNAZ, GNB1, GNB4, GNG10, GNG2, GNG5, GNL1, GNL3, GNPDA1, GNPTAB, GOLM2, GOT1, GOT2, GP1BB, GPATCH4, GPATCH8, GPCPD1, GPR132, GPR137, GPR171, GPR174, GPR183, GPR82, GPR84, GPSM3, GPX2, GPX4, GRAMD1A, GRAMD1B, GRAMD4, GRAP2, GRIP1, GRIPAP1, GRK5, GRK6, GRM7, GRWD1, GSDME, GSE1, GSN, GSTA4, GSTM3, GSTP1, GSTT1, GTF2A2, GTPBP4, GUCA1ANB-GUCA1A, GXYLT2, GYPC, GYS1, H1-0, H1-10, H2AZ1, H2AZ2, HBEGF, HCK, HDAC4, HDAC7, HDAC9, HDGFL3, HDLBP, HEATR3, HEBP2, HECTD4, HELB, HELLS, HEMK1, HERC3, HERC4, HEXB, HIC1, HIF1A, HINT1, HIP1, HIP1R, HIPK2, HIPK3, HIRIP3, HIVEP1, HIVEP2, HK1, HK2, HM13, HMGB2, HMGN2, HMGN3, HNRNPA0, HNRNPAB, HNRNPD, HNRNPDL, HNRNPLL, HNRNPR, HNRNPU, HOPX, HP1BP3, HPGD, HPS5, HPSE, HSBP1, HSCB, HSD17B14, HSD3B7, HSDL2, HSP90AB1, HSP90B1, HSPA4, HSPA5, HSPA9, HSPD1, HSPE1, HTR4, HUWE1, HYCC2, HYOU1, HYPK, ID2, IDH1, IDH2, IDH3A, IFNAR1, IFRD1, IFT52, IGBP1C, IGF2BP2, IGF2R, IGSF6, IKBKB, IKZF2, IL10, IL11RA, IL1R2, IL34, IL6, ILK, IMMP2L, IMPA1, IMPDH2, INF2, INPP4A, INPP4B, INPP5A, INPP5B, INPP5D, INPPL1, INSR, INTS2, IP6K1, IQGAP1, IQSEC1, IRAK3, IRAK4, IRF2, IRF4, IRF8, ISCU, IST1, ITGA1, ITGA2, ITGA4, ITGA5, ITGAV, ITGB1, ITGB2, ITGB3, ITGB7, ITK, ITM2B, ITPK1, ITPR1, ITPR2, ITPR3, ITPRID2, ITSN1, IVNS1ABP, JADE1, JAK1, JARID2, JMJD1C, JUN, JUND, KARS1, KAT6A, KAT6B, KCNH1, KCNK5, KCNK6, KCNN3, KCNQ4, KCNRG, KCTD5, KDELR1, KDM4B, KDM6A, KDM6B, KEAP1, KHNYN, KIAA0040, KIAA0232, KIAA0319L, KIAA0513, KIAA0930, KIAA1143, KICS2, KIF11, KIF1B, KIF21B, KIF5B, KLF12, KLF13, KLF6, KLF7, KLF9, KLHL1, KLHL5, KMT2A, KMT2B, KMT2C, KMT2D, KRI1, KRR1, KRTCAP2, KSR1, KTI12, KYAT1, L1CAM, L3MBTL4, LACC1, LAMP1, LAMTOR4, LARP1, LARP4B, LAS1L, LBH, LBR, LCK, LCP1, LDB2, LDHA, LENG8, LEPROT, LFNG, LGMN, LIG1, LIMD2, LIMK1, LITAF, LLPH, LMBR1, LMBR1L, LMNA, LMNB2, LMO2, LOC102724560, LOC124901354, LPAR6, LPCAT1, LPCAT2, LPGAT1, LPIN2, LPP, LPXN, LRCH1, LRCH2, LRMDA, LRP6, LRPAP1, LRRC32, LRRC59, LRRFIP2, LRRK1, LSM12, LSM3, LSM4, LSM6, LSM7, LTA4H, LUC7L3, LUZP1, LY75, LYN, LYPLA2, LYSET, LYZ, MACF1, MACROH2A2, MAF, MAG, MAGOH, MAGT1, MAK16, MAML2, MAML3, MAN1A1, MAN1C1, MANF, MAP1LC3B, MAP2K6, MAP2K7, MAP3K1, MAP3K11, MAP3K14, MAP3K20, MAP3K5, MAP3K8, MAP4K3, MAP4K5, MAPK1, MAPK3, MAPKAPK2, MAPKAPK3, MAPKBP1, MAPRE1, MARCHF6, MARCHF7, MARCHF8, MARK2, MARK3, MARVELD1, MATK, MBD2, MBNL1, MBOAT1, MBOAT7, MBTD1, MCC, MCCC1, MCM3, MCM7, MCOLN1, MCTP1, MCTS1, MCU, MDC1, MDH2, MDN1, ME3, MECP2, MED13L, MED27, MEF2A, MEF2B, MEF2C, MEGF8, MEIS1, MESD, METTL4, MFAP1, MFSD11, MFSD2A, MGAT2, MGAT4A, MGAT4B, MGAT5, MGLL, MIB2, MICOS13, MICU1, MIDEAS, MIDN, MIEN1, MIF, MINDY2, MINDY3, MKNK1, MKNK2, MLF2, MLH1, MLLT3, MMP15, MMP24-AS1-EDEM2, MMP25, MMS22L, MNT, MOB1A, MOB3A, MOSMO, MPC1L, MPC2, MPP1, MPPED2, MPZL2, MRC2, MRPL13, MRPL24, MRPL33, MRPL51, MRPL57, MRPS15, MRPS21, MRPS34, MRPS6, MSH6, MSN, MSRB1, MT4, MTCH2, MTHFD1, MTM1, MTMR12, MTMR14, MTMR4, MTMR7, MTSS2, MTUS1, MTUS2, MVB12B, MXD4, MXI1, MYBBP1A, MYCL, MYD88, MYDGF, MYH11, MYH9, MYLIP, MYO1D, MYO1E, MYO1F, MYO9B, MYOCD, N4BP1, NAA11, NACC2, NADK, NAGA, NAGPA, NAMPT, NANS, NAP1L1, NAP1L4, NARS1, NARS2, NBAS, NBEAL2, NCALD, NCCRP1, NCF1, NCF2, NCF4, NCK1, NCKAP1L, NCOA2, NCOR1, NDST2, NDUFA1, NDUFA10, NDUFA11, NDUFA12, NDUFA13, NDUFA2, NDUFA3, NDUFA5, NDUFA6, NDUFA8, NDUFAB1, NDUFB1, NDUFB11, NDUFB3, NDUFB4, NDUFB5, NDUFB7, NDUFB8, NDUFB9, NDUFC1, NDUFC2, NDUFS1, NDUFS3, NDUFS4, NDUFS5, NDUFS6, NDUFS7, NDUFV1, NDUFV3, NECAP2, NEDD8, NEDD9, NEK7, NET1, NEU4, NFAM1, NFATC2, NFATC3, NFE2, NFE2L2, NFIC, NFIL3, NFILZ, NFKB1, NFKB2, NFKBIE, NFKBIZ, NIBAN2, NINJ1, NIPA2, NME1, NOC2L, NOCT, NOL4L, NOP10, NOP14, NOP2, NOP56, NPC2, NPEPPS, NPL, NRBP2, NRP1, NSA2, NSG2, NSL1, NT5C3A, NT5DC2, NT5E, NUCB2, NUCKS1, NUCLEOLIN, NUDC, NUDT21, NUDT9, NUTF2, OAZ1, OGA, OPHN1, ORC5, ORMDL2, ORMDL3, OSBPL3, OSBPL5, OSBPL9, OST4, OSTC, OSTF1, OTUD7A, OXR1, P2RY10, P2RY13, P4HB, PABPN1, PACS1, PADI2, PAG1, PAK1, PALLD, PAN3, PAPSS2, PAQR6, PARP4, PARP8, PARVB, PARVG, PAX5, PCBP2, PCGF3, PCLAF, PCNA, PCSK7, PDCD6, PDCL, PDE10A, PDE2A, PDE3B, PDE7A, PDE8A, PDHB, PDIA3, PDIA4, PDIA6, PDLIM1, PDLIM7, PDS5B, PDZD8, PEF1, PELI2, PEPD, PER1, PERP, PES1, PEX14, PEX7, PFDN1, PFDN6, PFKFB3, PFKFB4, PFKP, PFN2, PGAM1, PGAP3, PGD, PGGHG, PGK2, PGLS, PGM2, PGM5, PGP, PGS1, PHB1, PHB2, PHF14, PHF2, PHF21A, PHF21B, PHF5A, PHKB, PHLDA2, PHLPP1, PHTF2, PI4K2A, PI4KB, PID1, PIEZO1, PIK3AP1, PIK3C2B, PIK3CB, PIK3CD, PIK3CG, PIK3R1, PIM1, PINX1, PIP4K2A, PIP4K2C, PITPNB, PKN1, PLAGL2, PLAT, PLAU, PLCB3, PLCG1, PLCG2, PLCL2, PLD2, PLEC, PLEK, PLEKHA2, PLEKHF2, PLEKHG3, PLEKHG5, PLEKHM1, PLEKHO1, PLEKHO2, PLIN2, PLP2, PLPP1, PLPP3, PLSCR1, PLXNB3, PLXNC1, PLXND1, PMP22, PMPCA, PNISR, PNN, PNO1, PNPLA6, POLH, POLR2A, POLR2J, POMP, POR, POU2AF1, POU2F1, PPIB, PPIG, PPM1A, PPP1R10, PPP1R11, PPP1R3C, PPP1R3E, PPP1R9B, PPP2CB, PPP2R2D, PPP2R5A, PPP2R5C, PPP3CA, PPP4C, PPP4R1, PPP5C, PPT2, PRDX1, PRDX2, PRDX3, PRDX5, PRELID1, PREX1, PRKAG2, PRKAR2A, PRKCQ, PRKCSH, PRKX, PRMT1, PRP4K, PRPF31, PRPF38B, PRPF40A, PRPF8, PRR5L, PSD3, PSEN2, PSMA1, PSMA3, PSMA4, PSMA5, PSMA8, PSMB1, PSMB2, PSMB3, PSMB4, PSMB5, PSMB6, PSMB7, PSMB8, PSMC2, PSMC3, PSMC4, PSMC5, PSMC6, PSMD1, PSMD11, PSMD12, PSMD13, PSMD14, PSMD2, PSMD3, PSMD4, PSMD6, PSMD8, PSME1, PSME2, PSMG3, PSPC1, PSPH, PSTPIP2, PTAFR, PTBP3, PTEN, PTGER1, PTGES, PTGES3, PTGIR, PTGS1, PTK6, PTMA, PTP4A1, PTPN1, PTPN11, PTPN12, PTPN22, PTPN3, PTPN4, PTPN6, PTPN9, PTPRA, PTPRB, PTPRG, PTPRR, PUM3, PXK, PYGB, QSER1, QTMAN, RAB11FIP2, RAB11FIP4, RAB13, RAB14, RAB18, RAB1B, RAB21, RAB24, RAB27A, RAB27B, RAB2A, RAB32, RAB3IP, RAB8A, RAB8B, RABAC1, RABEP2, RABGAP1, RABGAP1L, RAC2, RAD23B, RAD50, RALGAPA1, RALGPS1, RALGPS2, RAMP2, RAN, RANBP1, RANGRF, RAP1A, RAP1B, RAP1GAP, RAP2B, RAPGEF1, RAPGEF2, RAPGEFL1, RASA2, RASA3, RASAL2, RASGEF1B, RASGRP3, RASSF5, RASSF6, RBM19, RBM25, RBM28, RBM47, RBM5, RBM8A, RBMS1, RBMX2, RBPMS, RBX1, RC3H2, RCC1L, RDX, REEP5, REL, RELA, RER1, RERE, RETSAT, REV3L, RFLNB, RFTN1, RFX1, RFX7, RGL1, RGS13, RGS17, RGS18, RGS3, RHAG, RHBDF1, RHOF, RHOG, RHOH, RIC8B, RIN3, RIPK2, RIPOR2, RIPOR3, RIT1, RLF, RMND1, RNASE4, RNASET2, RNF10, RNF111, RNF123, RNF130, RNF150, RNF185, RNF208, RNF217, RNF220, RNF44, RNF7, RNGTT, RNPEPL1, RNPS1, ROCK2, ROMO1, RORA, RP2, RPA1, RPA3, RPE, RPLP0, RPLP1, RPN1, RPN2, RPSA2, RRAGA, RRAS2, RRM2, RRP1, RRP15, RRP8, RSL1D1, RSL24D1, RSRC1, RTF1, RTN4, RTP5, RUBCNL, RUFY2, RUNX1, RUNX1T1, RUNX3, RUVBL1, RWDD1, RYBP, S1PR2, S1PR4, SACK1H, SALL1, SAMD10, SAMD11, SAP18, SARNP, SARS1, SASH3, SATB1, SBF1, SBF2, SCAI, SCARF2, SCFD2, SCIN, SCPEP1, SDAD1, SDC4, SDCBP, SDCCAG8, SDF2L1, SDF4, SDHA, SDHAF2, SDHC, SDHD, SDR9C7, SEC13, SEC14L1, SEC23A, SEC31A, SEC61B, SEC63, SELE, SELENOF, SELENOK, SELENOM, SELENOS, SELENOT, SELENOW, SELPLG, SEMA3G, SEMA4D, SEMA4F, SEPTIN6, SERINC1, SERP1, SERPINE1, SERTAD2, SESN1, SETBP1, SETDB1, SF3A2, SF3A3, SF3B1, SF3B2, SF3B5, SF3B6, SFMBT2, SFT2D1, SGK1, SGK2, SGK3, SGTA, SH2B3, SH2D1A, SH2D1B, SH2D3C, SH3BGRL, SH3BGRL2, SH3BGRL3, SH3BP1, SH3BP2, SH3GLB1, SH3KBP1, SHISA6, SIAH2, SIDT2, SIK1, SIK2, SIPA1L1, SKAP1, SKAP2, SKI, SKP1, SLA2, SLC12A2, SLC12A7, SLC12A9, SLC13A3, SLC15A2, SLC15A4, SLC16A3, SLC17A9, SLC20A1, SLC25A2, SLC25A25, SLC25A3, SLC25A36, SLC25A37, SLC26A5, SLC27A1, SLC27A4, SLC29A2, SLC2A6, SLC30A4, SLC31A1, SLC35D1, SLC35E1, SLC37A1, SLC40A1, SLC41A2, SLC43A1, SLC43A2, SLC44A4, SLC4A11, SLC4A4, SLC4A8, SLC66A1, SLC75A1, SLC7A11, SLC7A5, SLC7A7, SLC7A8, SLC8B1, SLC9A1, SLC9A8, SLCO3A1, SLCO4A1, SMARCA1, SMARCE1, SMC3, SMC4, SMCHD1, SMDT1, SMG6, SMIM12, SMIM29, SMIM8, SMN1, SMOX, SMPD4, SND1, SNRK, SNRNP200, SNRNP27, SNRNP40, SNRNP70, SNRPA, SNRPB2, SNRPC, SNRPD1, SNRPD2, SNRPD3, SNRPE, SNRPF, SNRPG, SNRPN, SNU13, SNX1, SNX12, SNX14, SNX17, SNX20, SNX29, SNX6, SOCS3, SOD1, SORL1, SORT1, SOS1, SOS2, SOX13, SOX5, SOX6, SP4, SPAG9, SPCS1, SPCS2, SPCS3, SPECC1, SPEF1, SPEN, SPI1, SPINT2, SPNS2, SPPL2A, SPRED1, SPRY2, SPTAN1, SPTBN5, SPTSSA, SQOR, SQSTM1, SREK1, SREK1IP1, SRGAP2, SRGN, SRI, SRP19, SRP54, SRP72, SRPK2, SRPRA, SRRM1, SRRM2, SRSF11, SRSF2, SRSF3, SRSF5, SS18, SSB, SSBP3, SSBP4, SSH3, SSR1, SSR2, SSR3, SSTR5, SSX2IP, ST13, ST3GAL3, ST6GAL1, STAB1, STARD13, STAT3, STAT4, STAT5A, STBD1, STEAP4, STIM2, STIP1, STK10, STK4, STK40, STMP1, STOM, STRBP, STT3A, STT3B, STX10, STX11, STX3, STX4, STXBP2, SUB1, SUCLG1, SUCO, SULF2, SUMO1, SUN2, SUPT16H, SUPT3H, SUPT7L, SURF6, SUSD3, SUSD6, SYF2, SYK, SYNE1, SYNGR2, SYT12, SYTL4, SYTL5, SYVN1, SZT2, TAB1, TACC2, TAF10, TAF12, TAF13, TAF3, TAL1, TALDO1, TAMALIN, TANC2, TAOK3, TAX1BP1, TAX1BP3, TBC1D10A, TBC1D14, TBC1D22B, TBC1D32, TBC1D9, TBC1D9B, TBCB, TBK1, TBKBP1, TCF12, TCF7L2, TCIM, TCIRG1, TCP1, TEC, TENT4B, TENT5C, TEP1, TES, TESK2, TFEB, TFG, TFPI, TFPI2, TGFB1I1, TGFBI, TGFBR1, TGFBR2, TGFBR3, TGM2, TGOLN2, THEMIS2, THRA, THRB, TIAM2, TIMCC, TIMELESS, TIMP2, TIMP3, TIPE2, TKT, TLN1, TLR2, TM4SF1, TMA7B, TMC6, TMED10, TMED7, TMED9, TMEFF2, TMEM108, TMEM127, TMEM131, TMEM14A, TMEM14C, TMEM164, TMEM167A, TMEM184A, TMEM196, TMEM245, TMEM258, TMEM267, TMEM269, TMEM33, TMEM38B, TMEM39A, TMEM41B, TMEM67, TMEM94, TMEM97, TNFAIP3, TNFAIP8L2-SCNM1, TNFRSF17, TNFRSF21, TNFSF11, TNIK, TNK2, TNRC18, TNRC6A, TNRC6C, TOMM22, TOMM5, TOMM7, TOP1, TOP3A, TOX, TOX2, TOX3, TP53I11, TP53INP1, TPCN2, TPD52-MRPS28, TPI1, TPM2, TPM4, TPP1, TPST1, TPT1, TRA2B, TRADD, TRAF1, TRAF3IP3, TRAF5, TRAM1, TRAM2, TRAPPC11, TRAPPC2L, TRAPPC8, TRAPPC9, TRERF1, TRIM33, TRIOBP, TRIP10, TRIQK, TRPS1, TSC1, TSC22D3, TSPAN17, TSPAN18, TSPAN3, TSPAN7, TTC3, TTF1, TTYH3, TUBB1, TUBGCP3, TULP4, TUT1, TXNDC17, TXNL1, TXNRD2, TXNRD3, TYMP, U2AF1, U2AF2, UAP1L1, UBA1, UBA52, UBC, UBE2E1, UBE2J1, UBE2N, UBE2R2, UBL3, UBP1, UBQLN4, UBTF, UBXN1, UBXN11, UCKL1, UFD1, UGCG, ULK1, ULK2, UMAD1, UNC13D, UNC93B1, UNK, UPP1, UQCR10, UQCR11, UQCRB, UQCRC1, UQCRFS1, UQCRQ, USP14, USP20, USP25, USP3, USP31, USP32, USP36, USP6NL, UST, UTP14C, UTRN, VAMP3, VAMP5, VAMP7, VAMP8, VARS1, VASH1, VASP, VAT1, VAV1, VAV2, VAV3, VBP1, VDAC2, VEGFA, VEGFC, VGLL2, VGLL4, VMA21, VMA22, VMP1, VPS13A, VPS13C, VPS25, VPS26A, VPS29, VPS35, VPS36, VPS37D, VSIR, WAS, WASF2, WASHC5, WDFY3, WDFY4, WDR1, WDR11, WDR12, WDR33, WDR43, WDR70, WDR77, WDR83OS, WFS1, WIPF1, WSCD2, WWOX, XBP1, XK, XPO6, YAF2, YBX3, YPEL1, YPEL5, YTHDF2, YWHAZ, ZAP70, ZBTB10, ZBTB16, ZBTB20, ZBTB38, ZBTB4, ZBTB7A, ZC2HC1A, ZC3H12B, ZCCHC7, ZDHHC15, ZFAND3, ZFC3H1, ZFHX3, ZFP36L1, ZFP36L2, ZFPM1, ZMAT2, ZMIZ1, ZMIZ2, ZNF438, ZNF462, ZNF507, ZNF516, ZNF536, ZNF704, ZNF827, ZNFX1, ZNRF2, ZSWIM5, ZSWIM6, ZSWIM7, ZZEF1
Column: 12864_2024_11030_MOESM5_ESM.xlsx-Catfish-human

Genes (928): AACS, ABCA1, ABCC3, ABHD2, ABR, ABRACL, ACAP1, ACAP2, ACP6, ACTN1, ACTN4, ACVR2A, ADAM19, ADD3, AFAP1L2, AFF4, AGL, AGO4, AGPAT5, AHCY, AHNAK, AK2, AKR1A1, ALAS1, ALDH2, ALDH9A1, ALDOB, ALOX15, ALPL, ANKRD11, ANKS1A, ANKS1B, ANTXR2, ANXA1, ANXA4, ANXA5, AP2M1, AP2S1, AP3D1, APLN, APP, ARAP2, ARG2, ARHGAP10, ARHGAP15, ARHGAP25, ARHGAP26, ARHGAP45, ARHGAP5, ARID3A, ARL15, ARPC2, ARPC3, ARRB2, ARRDC2, ARRDC3, ASAP1, ASMTL, ATF3, ATF4, ATG3, ATP11B, ATP11C, ATP1A1, ATP2B1, ATP2B4, ATP5F1B, ATP5F1C, ATP5F1D, ATP5F1E, ATP5IF1, ATP5MC2, ATP5MC3, ATP5MJ, ATP5MK, ATP5PB, ATP5PD, ATP5PF, ATP5PO, ATP6AP2, ATP6V0B, ATP6V0E1, ATP6V1B1, ATP6V1E1, ATP6V1F, ATP6V1G1, ATP6V1H, ATRN, B3GALT4, BACH2, BANK1, BCKDK, BCL11B, BCL3, BCL6, BIN2, BLMH, BMF, BOK, BRK1, BTG1, BTK, C1QC, CA6, CACNA1B, CACNA2D3, CACNB1, CADM3, CALHM5, CAMK1, CANX, CAP1, CAPG, CAPZA2, CAPZB, CARD11, CARHSP1, CARS1, CASZ1, CBFB, CBL, CCN1, CCN2, CCN4, CCND2, CCNG1, CCNI, CCNL1, CCR7, CCT2, CCT3, CCT4, CCT5, CCT6A, CCT7, CCT8, CD164, CD300LF, CD3E, CD53, CD63, CD79A, CDH23, CDK6, CDKAL1, CDKN1B, CDV3, CEBPB, CELF2, CEMIP2, CERS5, CERT1, CFP, CHD2, CHD3, CHMP2A, CIB1, CKLF-CMTM1, CKMT1A, CLASP1, CLCN4, CLNK, CLTA, CMIP, CMPK1, CMTM3, CMTM6, CMTM7, CNDP2, CNKSR3, CORO1A, CORO7, COX4I1, COX6B1, COX6C, COX7A2L, COX7B2, COX7C, CPA1, CPE, CPEB4, CPN1, CPNE3, CREM, CRIP1, CRLF3, CSDE1, CSF3R, CSGALNACT1, CST7, CTDSP2, CTH, CTSA, CTSC, CTSK, CUTA, CXCR3, CXCR4, CYBB, CYP4F22, CYTIP, DAB2, DAB2IP, DAD1, DAG1, DAPL1, DBI, DBNL, DCPS, DDAH1, DDOST, DDX21, DDX5, DEF6, DEGS1, DENND1B, DENND2D, DENND4C, DENND5A, DGKH, DGKI, DIAPH2, DIP2A, DIP2B, DKC1, DNAJB9, DNASE1, DOCK1, DOCK10, DOCK11, DOCK2, DOCK4, DOCK8, DOK2, DOK3, DPP3, DPP4, DTX1, DUSP1, DUSP2, DUSP4, DUSP5, DUSP6, DYNLL1, ECE1, EDA, EEF1G, EFHD2, EFNB2, EGLN1, EHD1, EHD4, EIF1B, EIF2S1, EIF2S2, EIF3A, EIF3B, EIF3D, EIF3F, EIF3H, EIF3M, EIF4A1, EIF4A2, EIF4H, ELF4, ELMO1, ELOVL1, EMB, EML2, EML3, EMP2, ENO1, ENTPD1, EOMES, ERBIN, ERLIN1, ESYT1, ETNK1, ETS1, ETV6, EVI2B, EZR, F11R, F13A1, F2R, F2RL3, FABP3, FAM107B, FASLG, FAU, FBLIM1, FBLL1, FERMT3, FGD3, FGD4, FGL2, FHL1, FKBP11, FKBP2, FLI1, FLNA, FLOT2, FLT3, FN1, FOS, FOSB, FOSL1, FOSL2, FOXP1, FOXP3, FOXP4, FRYL, FSTL1, FUT8, FZD1, GAB2, GABARAPL1, GADL1, GALNT2, GAPDHS, GARNL3, GATA1, GATA3, GCAT, GCLM, GFI1, GFI1B, GLMP, GLRX, GM2A, GMFG, GMIP, GNA14, GNAZ, GNB1, GNB4, GNG10, GNG2, GNPDA1, GP1BB, GP9, GPATCH8, GPR153, GPR183, GPR84, GPSM3, GPX1, GPX4, GRAP2, GRB2, GRK2, GRK5, GSE1, GSN, GSR, GSTM3, GSTT1, GTPBP4, GULP1, GYPC, H1-0, H2AZ1, H2AZ2, HBEGF, HCK, HDLBP, HELZ2, HERC1, HEXB, HGFAC, HGS, HIC1, HIF1A, HIP1, HIPK2, HIVEP2, HMGB2, HMGN1, HMGN3, HNRNPA0, HNRNPU, HOPX, HRAS, HSP90AB1, HSP90B1, HSPA5, HVCN1, HYAL3, HYOU1, HYPK, ID2, ID3, ID4, IER3, IGF2BP2, IKZF2, ING3, INPP4A, INPP4B, INPP5A, INPP5B, IP6K2, IQGAP1, ITGA2, ITGA4, ITGA9, ITGAV, ITGB2, ITK, ITM2A, ITM2B, ITPR2, ITPR3, ITSN1, JADE2, JAK1, JMJD1C, JPT2, KARS1, KCNAB2, KCNH1, KCNIP1, KCNK18, KCNK6, KCNQ5, KDM6B, KIAA0040, KIAA0232, KLF13, KLF8, KLHL6, KPNA4, KREMEN1, KRTCAP2, LAMP1, LARP1, LASP1, LBH, LCK, LCP1, LDHA, LDLRAD4, LGALS3BP, LGALS9, LGALSL, LGMN, LIMD2, LIMK1, LMBR1L, LMNB1, LOC124901354, LPAR1, LPCAT2, LPP, LPXN, LRBA, LRMDA, LRRC15, LRRFIP2, LTA4H, LUZP1, LYN, MAFB, MAML3, MAN1A1, MAN1C1, MANF, MAP1LC3B, MAP3K11, MAP3K14, MAP4K2, MAP4K5, MAPK13, MAPK3, MAPRE1, MATK, MCL1, MCTP1, MEF2A, MEF2B, MEF2C, MEIS1, MFSD6, MGAT4A, MGAT4B, MGAT5, MID1IP1, MIDN, MIMS2, MKNK1, MKNK2, MLLT6, MMP25, MMP9, MN1, MOB3A, MPP1, MRPL1, MSI2, MSN, MT4, MTCL2, MTMR6, MTPN, MXD4, MXI1, MYCBP2, MYD88, MYH11, MYL9, MYLK4, MYO1F, MYOCD, N4BP1, NAA11, NAA50, NACA2, NADK, NCCRP1, NCF1, NCF2, NCF4, NCK1, NCOA4, NDEL1, NDFIP1, NDST3, NDUFA2, NDUFB11, NEDD9, NFAM1, NFAT5, NFATC3, NFE2, NFE2L2, NFKB2, NFKBIE, NHERF1, NME2, NMT1, NOP10, NOP53, NOP56, NPDC1, NPL, NR4A1, NRARP, NRBP2, NRROS, NSA2, NUAK1, NUCLEOLIN, OAZ2, OCRL, OGFRL1, OPHN1, OSBPL5, OSBPL6, OSBPL9, OST4, OSTC, OTUD7A, P2RY13, P2RY8, P4HB, PAG1, PALD1, PAM, PAN3, PAQR6, PARVB, PAX5, PCGF2, PCSK5, PDCL3, PDE10A, PDE4B, PDGFD, PDIA3, PDIA4, PDIA6, PDLIM1, PDLIM7, PDZRN3, PEA15, PEF1, PEPD, PFKFB3, PGD, PGK2, PGLS, PHIP, PICALM, PIK3CD, PIK3IP1, PIK3R5, PIM1, PIP4K2A, PITPNM2, PKIG, PKP3, PLA2G7, PLAT, PLCB3, PLCG1, PLCG2, PLCL2, PLEC, PLEK, PLEKHA2, PLEKHG1, PLEKHO2, PLIN2, PLK3, PLP2, PLPP3, PLXNA3, PLXNC1, PMP22, PNPLA6, PNRC2, POLN, POLR2A, POMP, POR, POU2AF1, PPIB, PPP1R3C, PPP1R3E, PPP2R3B, PPP2R5E, PPP3R2, PPT1, PRCP, PRDM1, PRDX3, PREX1, PRKAA1, PRKCH, PRKCQ, PRKD2, PSMA1, PSMA2, PSMA3, PSMA5, PSMA8, PSMB1, PSMB2, PSMB3, PSMB4, PSMB6, PSMB8, PSMD1, PSME2, PSTPIP1, PSTPIP2, PTAFR, PTK6, PTPN1, PTPN22, PTPN4, PTPN6, PTPRE, PTPRO, PYGL, QPCT, RAB35, RABGAP1L, RAC2, RACK1, RALGAPA1, RAN, RAP1B, RAPGEF3, RAPGEF6, RARA, RASA2, RASA3, RASGEF1B, RASGRP1, RASGRP2, RBM47, RBM5, RBM8A, RBMS1, RBMS3, RBPMS, REEP5, REL, RERE, RFLNB, RFTN1, RGL1, RGS18, RGS3, RHAG, RHBDF2, RHOF, RHOG, RNASET2, RNF13, RNF152, RNF208, RNF220, ROCK2, RPE, RPL3, RPL4, RPL7A, RPLP0, RPLP1, RPN1, RPN2, RPS26, RPSA2, RRBP1, RSL24D1, RTKN, RTN3, RTN4, RUBCNL, RUNX3, S100A10, S100P, S1PR4, SAMD9, SAMSN1, SARM1, SASH3, SATB1, SBF1, SCIN, SCPEP1, SDC4, SDCBP, SDHD, SEC61B, SEC61G, SELENOT, SEM1, SEMA4F, SEPTIN9, SERF2, SERPINE1, SERPINE2, SESN1, SETBP1, SF3B1, SFMBT2, SFT2D1, SH2B3, SH2D1A, SH2D3C, SH3BGRL, SH3BGRL3, SH3BP5, SH3RF3, SIK1, SKAP1, SKAP2, SLA, SLA2, SLC10A3, SLC12A2, SLC12A7, SLC1A5, SLC25A3, SLC25A37, SLC30A1, SLC38A2, SLC43A2, SLC44A4, SLC4A11, SLC4A2, SLC6A6, SLC9A1, SMCHD1, SMIM14, SMIM32, SNAP23, SND1, SNRPD1, SNRPD3, SNRPF, SNRPG, SNRPN, SNU13, SNX20, SNX3, SNX5, SNX9, SOCS3, SORL1, SOX13, SPCS2, SPI1, SPNS2, SPOCK3, SPPL2A, SPRED1, SRGAP3, SRI, SRP19, SRPK2, SRRM1, SSR2, SSR3, SSR4, ST3GAL5, STAB1, STAT4, STK10, STK17B, STK38, STK4, STON1, STRBP, STT3A, STX11, STXBP2, SUCLG1, SUSD3, SUSD6, SYK, SYNE1, SYNGR3, SYT1, SYTL3, TACC2, TALDO1, TAMALIN, TARS1, TBC1D5, TBXA2R, TCF4, TCIM, TCN2, TENT5C, TGFB1I1, TGFBI, TGFBR1, TGM2, THEMIS2, TIE1, TIFA, TIMD4, TIMM8B, TIMP2, TIMP3, TIPE2, TKTL2, TLN1, TLR6, TMA7B, TMBIM6, TMCO1, TMED10, TMED9, TMEM243, TMEM256, TMEM258, TMEM269, TMSB10, TNFSF13B, TNIK, TNIP3, TNK2, TNRC6C, TOR4A, TOX2, TP53, TP53I3, TPD52-MRPS28, TPST1, TPT1, TPTE2, TRAF3IP3, TRAM1, TRMT10B, TRPA1, TRPS1, TSC22D3, TTPA, TUBB1, TUSC3, TXK, TXN, TXNIP, TXNRD3, TYROBP, U2SURP, UNC13D, UNC5A, UQCR10, USP10, USP20, UTRN, VAMP5, VASP, VAV1, VAV2, VAV3, VDAC1, VIM, VPS29, VSIR, WAS, WASF2, WDR1, WDR12, WIPF1, WNT5B, XBP1, XK, YBX3, ZAP70, ZBTB16, ZBTB4, ZBTB46, ZBTB7B, ZFAND5, ZFP36L2, ZFPM1, ZHX3, ZNF512B, ZNF536, ZNFX1, ZYG11B
Column: 12864_2024_11030_MOESM5_ESM.xlsx-Jacopever-human

Paper: PMC11613757 (part 1 of 9)
